Paper: PMC8261504 (part 136 of 183)
Source: Rummagene, which extracts columns of genes from supplementary tables. Genes are given as human symbols even where the study used another organism, and not in the table's order.

Column: ADVS-8-2101458-s006.xlsx-S_Table_8_1_TCGA-Unnamed_175
Caption: Supporting Table 8.1  Click here for additional data file
Genes (666): A2M, AASS, ABCC10, ABCC5, ABHD16A, ABLIM1, ACSBG1, ACSS3, ACTL6A, ACTN1, ACVR2A, ADAMTS15, ADAP1, AIM2, AKAP12, AKIRIN2, AKNA, AKT2, ALAS1, ALDH1L2, ALDH2, ALDH7A1, ALDOB, ALPL, ANAPC4, ANGPTL2, ANK2, ANLN, ANP32B, ANXA5, APAF1, APLNR, APMAP, APOA5, APOC1, AQP3, ARAP3, ARFGEF3, ARHGAP26, ARHGEF12, ARHGEF3, ARL4C, ARMC3, ARMCX3, ARPC4, ARRDC1, ATF5, ATP11A, ATP2C1, ATP9A, B3GNT5, B3GNT7, BCAT2, BCL2, BCL2L2, BCL3, BFSP2, BLM, BMP1, BPIFA3, BPNT1, BRD2, BRI3BP, BST2, C11orf96, C18orf54, C1QB, C21orf91, CA1, CAB39L, CABLES1, CACNA1A, CACNA2D3, CALB2, CAMK1D, CAMK2N1, CAMKV, CARD10, CASP3, CASP8AP2, CBX6, CC2D1B, CCL11, CCN2, CCNA1, CCNE1, CCSAP, CCT3, CD274, CD3G, CD44, CD47, CD69, CDC20, CDC42EP1, CDC42EP3, CDC7, CDCA8, CDKN2AIP, CDV3, CELA2A, CENPO, CEP170, CFAP20DC, CFAP69, CFAP91, CHAF1A, CHCHD5, CHD4, CHRNA4, CIRBP, CLEC20A, CMC2, CNN1, CNPY2, COBLL1, COL11A1, COL18A1, COL2A1, COL4A2, COL4A5, COQ2, CPEB2, CPLX2, CPS1, CRADD, CREB3L2, CRYAB, CRYL1, CSE1L, CSNK1D, CSNK1G2, CTBS, CTSG, CTSH, CXCL10, CXCL5, CXCR5, CYB5B, CYFIP2, CYP2C8, CYP2D6, CYP51A1, DDX19A, DEPDC7, DHRS1, DHX40, DIPK1A, DKK3, DLAT, DMPK, DMRTC2, DNAJA4, DNAJB1, DOP1B, DPAGT1, DPY19L3, DRAM1, DRC4, DRD2, DUSP3, DUSP5, DYNC2H1, ECE2, EGR1, EGR2, EHD2, EID1, ELAVL3, ELL2, ELOVL6, ENC1, ENO2, EPHB4, ERCC4, ERF, ERLIN2, ETFB, EVC2, F5, FABP3, FABP5, FABP7, FAM168A, FANCI, FARS2, FBXL2, FBXW10B, FCGR2B, FCRL1, FDXR, FEZ1, FGFR1, FGG, FHOD3, FIGNL1, FLNC, FMR1, FN1, FOXF2, FOXM1, FOXO1, FOXP1, FRMD6, FST, FUS, FYB1, FZR1, G0S2, GABARAP, GABPB1, GAL3ST3, GALNT11, GALNT18, GAREM1, GAS2, GATA3, GBP4, GCDH, GCG, GCKR, GDF15, GFAP, GJB3, GLO1, GLRA2, GLS2, GMNN, GNAI1, GNB2, GNG3, GNS, GOLIM4, GPR176, GPR87, GPRC5B, GRN, GRPEL2, GRPR, GSAP, GSTA1, GSTZ1, GYS1, HIC2, HIPK2, HMCN1, HMGB2, HMGCS2, HMGN3, HMOX2, HNRNPAB, HOXA2, HOXA6, HP, HRG, HRH2, HSPD1, HSPE1, IER2, IFI16, IFITM2, IFNA16, IFNG, IFNGR1, IGDCC3, IGFBP2, IL1RAPL2, IL7R, IL9R, INA, INAVA, INSIG2, INSL5, IP6K2, IPO7, IQCK, IRAK1, IRAK3, IRF2, IRF8, IRF9, ITGB5, ITGB6, ITGBL1, ITK, ITPR1, JADE2, JMJD4, JPT1, JTB, KCNC4, KCNE3, KCNK2, KCNN4, KCTD12, KIF22, KIF2B, KIF5B, KIN, KRT10, KRT14, KRT26, KRT39, LARP6, LGALS8, LHX9, LIFR, LILRB3, LIPA, LITAF, LIX1, LMNB1, LMO7, LONP2, LRATD1, LRIG1, LRR1, LRRC28, LRRC37A2, LRRFIP1, LTB, LTBP2, LUM, LYZ, MAD2L1, MAF1, MAP2K1, MAP2K5, MAP3K11, MAP3K7CL, MAPK10, MAPK3, MARCKSL1, MAT1A, MAZ, MBNL3, MCM10, MCM3, MDC1, MECP2, MEGF10, MEST, MICAL1, MICB, MICU2, MKI67, MLN, MMP10, MMP11, MMP9, MMS19, MOAP1, MOBP, MON2, MORC4, MRPL27, MS4A4A, MSI2, MSN, MTARC2, MTCL1, MTF2, MTMR1, MTMR12, MTMR4, MTR, MYCL, NCAN, NCAPG2, NDEL1, NDRG2, NDUFB4, NDUFC1, NECTIN1, NEDD4, NELL1, NFKB1, NIT1, NLK, NME1, NOP16, NOTCH2, NPAS2, NR1H2, NR4A2, NREP, NSD2, NSMAF, NSMCE3, NT5E, NUMA1, NUSAP1, NXF1, OCIAD2, OCLN, ODC1, OGFOD3, OPLAH, OR52K2, OR5F1, OTUD6B, P3H2, PAK2, PANX1, PARK7, PARP9, PATJ, PBXIP1, PCDH8, PCGF5, PCLAF, PCNA, PDCD10, PDCD6, PDCL, PDGFB, PER3, PEX11B, PGF, PGGHG, PHF21A, PI4KA, PIAS2, PIK3C2G, PIK3IP1, PIK3R4, PIP5K1B, PIR, PKD2, PLA2R1, PLAA, PLBD1, PLEKHA5, PLEKHF1, PLEKHM1, PLK2, PLK4, PLOD3, PLP2, PLS1, PNMA8A, PNRC1, POLD2, POLR1B, PPIB, PPM1A, PPM1F, PPP1CB, PPP1R16B, PRAMEF1, PRKCB, PRKD3, PRNP, PRPF3, PRRC2B, PRSS12, PRSS50, PSEN2, PSMA2, PSMA4, PSMA5, PSMB8, PSRC1, PTGDS, PTK2, PTPN14, PTPRF, PTPRK, PTPRT, PUS10, PYCARD, PYGL, RAB12, RAB1B, RAB37, RAB40C, RABEP2, RACK1, RAF1, RASGEF1C, RBBP4, RBM8A, RBMS1, RCC1, RCCD1, RDX, RELA, RELN, REP15, RETSAT, RFC1, RGS18, RHOB, RHOH, RIPOR1, RLIG1, RLN1, RND3, RNF169, RNF181, RNF182, RNFT1, RPL12, RPL13, RPL31, RPL37, RPS18, RPS6KA1, RPS6KA2, RPUSD1, RPUSD3, RTN4, RUVBL1, RXRG, RYK, S100A1, S1PR3, SAA1, SALL4, SATB1, SCN1B, SCO1, SDC1, SDHB, SEC22C, SEC23IP, SEC62, SEMA3G, SEMA6A, SERPINA10, SERPINA5, SERPINB9, SERPIND1, SET, SEZ6L2, SF3B5, SFN, SFXN1, SGSM3, SHANK2, SHC1, SHOX2, SHROOM2, SIN3B, SIRAL1, SLC10A1, SLC16A2, SLC25A27, SLC25A28, SLC25A45, SLC26A9, SLC29A1, SLC2A9, SLC38A1, SLC39A8, SLC48A1, SLC4A8, SLC52A3, SLC7A1, SMAD6, SMURF2, SNRPE, SNTA1, SOBP, SORBS2, SORCS2, SOX4, SPAG4, SPRY1, SQLE, SRF, SRPRB, SRPX, SRSF11, SSTR3, STIM1, STX4, SUB1, SUCLA2, SULT1B1, SUPV3L1, SURF4, TAX1BP3, TBC1D2, TBCA, TBP, TBPL2, TCERG1, TCF7L2, TCL1A, TECR, TEK, TET3, TEX261, TGFB2, TGFBR1, TGFBR3, TGM2, THBS1, TIAM1, TICRR, TIMP2, TKT, TLR1, TMC4, TMEM132A, TMEM154, TMEM158, TMEM263, TMEM65, TMEM87A, TMF1, TMOD1, TNP2, TNS3, TOM1L1, TONSL, TOR4A, TPH1, TPPP3, TRAF1, TRAF7, TRAFD1, TRAM2, TRMT6, TSPAN2, TTC9, TTLL3, TUSC3, U2AF2, UBAP2, UBE2G2, UBE2K, UBE2S, UCHL1, UNC119, UPF1, UPP1, USF1, USP10, USP18, USP34, UTP25, VCAN, VEZF1, WASL, WDR31, WIPF1, WNT8B, WWTR1, XXYLT1, YES1, YWHAG, YWHAQ, ZAP70, ZBTB10, ZBTB8A, ZCCHC2, ZEB1, ZFY, ZMAT3, ZNF267, ZNF283, ZNF404, ZNF418, ZNF880

Column: ADVS-8-2101458-s006.xlsx-S_Table_8_1_TCGA-Unnamed_176
Caption: Supporting Table 8.1  Click here for additional data file
Genes (662): AAK1, ABCA12, ABCC4, ACAA2, ACACA, ACADL, ACADSB, ACOT7, ACSBG1, ACTG1, ACY3, ADAM10, ADAMTS2, ADAP2, ADGRL4, ADRA1D, AGMO, AGR2, AIF1L, AIM2, AKAP13, AKT3, ALKBH2, ALMS1, AMACR, AMN, ANGPT1, ANLN, ANO5, ANO6, ANXA3, AOPEP, APBB2, APC, ARHGAP36, ARHGDIB, ARID1B, ARIH2, ARPC2, ATAD3A, ATG4B, ATP5PO, ATP6V1C1, ATRX, AURKB, B2M, B3GNT8, BAHCC1, BCAM, BCKDHA, BCO1, BDNF, BIRC5, BIRC7, BLNK, BMAL2, BMP1, BMP7, BTBD1, C3AR1, C3orf38, CA1, CA11, CACNA1B, CACNA2D2, CACNG6, CALCA, CALD1, CAMK1, CAMP, CAVIN1, CBS, CBX1, CCDC183, CCL1, CCL5, CCL8, CCNA2, CCNE2, CCNL1, CCNL2, CCR1, CCR2, CCT4, CD200, CD44, CDC5L, CDH1, CDK1, CDK5RAP3, CDR2, CDS1, CEACAM6, CENPU, CENPV, CEP170B, CEP43, CEP55, CFAP97, CFI, CHGB, CHMP3, CHN1, CHST8, CKAP2, CLK1, CLMP, CLTRN, CNOT9, COBL, COL16A1, COL3A1, COL5A2, COL6A5, COPS5, CPQ, CPT1A, CPTP, CSF1, CTBP1, CTH, CUL4A, CXCL1, CXCL10, CXCL12, CXCL2, CXXC5, CYP46A1, DAB2, DAB2IP, DACT1, DAGLB, DCC, DCK, DHCR24, DHFR, DLX1, DLX2, DMPK, DNAJC12, DORIP1, DPEP2, DPH6, DPPA4, DRAXIN, DRD3, DST, DTNB, DUOX1, DUSP4, ECT2, EDN1, EED, EEF1A1, EEIG1, EFHD2, ELAVL4, ENDOU, ENSA, EPHA3, EPHX1, EPS8, ERBB4, EREG, ERLEC1, ETNPPL, ETS2, EXOSC3, FAH, FBN1, FBXO46, FDFT1, FEM1B, FES, FGFBP1, FGFRL1, FHL2, FIGN, FKBP1A, FKBP5, FLNA, FLNB, FLRT2, FLT3LG, FLVCR2, FNDC5, FOXF1, FOXM1, FST, FXR1, FYB1, FYRD1, G6PC3, G6PD, GABRA2, GALNT13, GAPDH, GATA1, GEM, GINS3, GIT2, GJA1, GNB4, GNB5, GNG11, GNPNAT1, GOLGA8B, GPC4, GPM6B, GPR132, GPR183, GPR6, GPX3, GRIN2C, GRK3, GSTT2, GUCY1A1, H2BC11, H2BC12, H2BC9, H3C10, H4C11, H4C14, H4C2, HCST, HELZ2, HIF1AN, HIGD2A, HLA-DQB1, HMBOX1, HMG20B, HNRNPA3, HOMEZ, HOXA6, HOXA9, HOXD1, HPS1, HSD11B1, HSPA5, HSPB8, HTR1F, ICA1, IFI44, IFNA17, IFNAR2, IGF1, IGF2R, IL13RA1, IL27RA, IL2RA, IL6, IMMP2L, IQCE, IRF7, IRS2, ITGB5, JAML, JOSD1, JUNB, JUND, KANK3, KCNQ1, KCTD7, KDM6B, KIAA1217, KIZ, KLF6, KLRK1, KMT5B, KRAS, KRIT1, KRT80, KYNU, LAMB2, LANCL1, LAP3, LASP1, LEAP2, LGALS12, LIFR, LIMD1, LIMK1, LIPA, LOXL2, LRIG2, LRRC32, LRRFIP1, LSM11, LUC7L3, LY6E, LYZ, MACF1, MACO1, MAFG, MAGOHB, MAML2, MAN2A2, MAPK13, MAPRE3, MARCKS, MBTPS1, MCAT, MCM3, MCM4, MCM6, MEAK7, MGLL, MIMS1, MMP11, MMP15, MOCOS, MOCS2, MPDU1, MPEG1, MRPL12, MRPL23, MSC, MSH2, MSH6, MSI1, MSRB2, MSX2, MT1E, MTNR1A, MTPAP, MTRR, MVP, MYEOV, MYL3, MYL4, MYO1B, MYOCD, N4BP3, NAP1L4, NAV3, NCALD, NCAPG2, NDUFC2, NDUFS3, NDUFV3, NEDD9, NFKBIA, NGLY1, NHERF1, NMNAT3, NOL7, NPC2, NPY1R, NR1D1, NR2F1, NR2F2, NRXN1, NSD2, NT5C3B, NT5E, NTN4, NUAK1, NUBP2, NUCLEOLIN, NUDC, NUDCD2, NUDT7, NUMA1, NUP153, NUP98, ODAD3, OFD1, OLFM3, OPTN, OR4D11, OR5AP2, OTX2, OXTR, P2RX4, P2RY13, P4HA1, PAM, PARP1, PARP8, PCSK6, PCYT2, PDCD2, PDGFRA, PDS5B, PDSS1, PEA15, PER1, PFKL, PHACTR3, PI4K2A, PIAS3, PIBF1, PIGN, PIGO, PIK3C2A, PIK3C3, PIK3CA, PIP4K2B, PIP5K1C, PITX3, PLAA, PLCE1, PLCXD2, PLIN3, PLK1, PLK4, PLXNC1, POFUT2, POGLUT2, POLD1, POLE, POLE2, POLR1E, POU3F4, PPL, PPP2CA, PPT1, PRKAR1A, PRPF4, PRR15L, PRTG, PSMA3, PSMA7, PSMD5, PSME1, PSTPIP2, PWP1, PXN, PYGB, PYGM, QSOX1, RAB15, RAD18, RAF1, RANBP9, RAP1GAP, RAP2C, RARS1, RASGRP1, RASL10B, RASSF5, RBBP8, RBM26, RBM47, RBMS3, RBP1, RCHY1, RCOR1, RDH5, RECQL, REEP2, RERG, REV3L, RGS10, RGS5, RGS9, RHOB, RHOBTB3, RIT1, RNASET2, RND2, RNF130, RNF20, RNF44, ROS1, RPL13, RPL36, RPL37A, RPS18, RPS6, RPS6KA2, RPS6KA5, RPS8, RPTOR, RRM1, RRP1, RSPO1, RUNDC3B, RUVBL2, RXRB, S100A3, SALL4, SATB1, SAXO2, SBNO1, SCAP, SCN2B, SCNN1A, SCUBE2, SELL, SELP, SELPLG, SEMA5A, SEMA6B, SERPINA5, SERPINB8, SERPINC1, SERPIND1, SF3B1, SFR1, SFXN5, SGCB, SGK1, SGMS2, SGPP2, SH3KBP1, SH3TC1, SHC1, SHCBP1, SHMT2, SIDT2, SIGIRR, SKIC8, SLC1A2, SLC25A15, SLC25A20, SLC25A24, SLC25A42, SLC29A2, SLC2A5, SLC32A1, SLC35D3, SLC37A4, SLC38A10, SLC43A1, SLC4A1AP, SLC7A10, SLC7A2, SLC9A1, SLCO3A1, SLF2, SLITRK3, SMAD1, SMAD2, SMAD3, SMAD4, SMARCC2, SMARCD1, SMC3, SMOC2, SMPD3, SMS, SMYD3, SNRPD1, SNX20, SNX27, SORBS1, SOX3, SP3, SPARC, SPIB, SPICE1, SPRR1A, SPTLC3, SRC, SRR, SS18, SSNA1, SSTR4, ST14, STAG1, STAMBP, STAP1, STAT6, STXBP3, SUPT4H1, SUPT6H, SYNE3, SYT17, TAF1D, TBCB, TBX21, TCEA1, TCEAL2, TCERG1, TCF4, TENT5C, TEP1, TFAP2B, TFPI, TFR2, TGFBI, TGIF1, THBS2, THOC7, TIMM8B, TMBIM4, TMED3, TMEM135, TMEM33, TMEM40, TMEM43, TMEM79, TNFRSF10C, TNFRSF12A, TNFSF10, TOMM7, TOR1AIP2, TP53, TPGS2, TPO, TPRG1, TPX2, TRAF3IP3, TRAM2, TRIL, TRIM21, TRIM29, TRMT61A, TRO, TSSK2, TWSG1, TXN, TXNIP, TYMS, TYRO3, TYW2, UBAP2L, UBE2H, UBE2J1, UBE4B, UBR3, UBTF, UCHL1, UCK1, UGCG, UGT2B15, UNC5B, UPF3B, USP31, UTP25, VAC14, VAPA, VCAN, VDAC3, VIM, VNN1, WFDC2, WIPI2, WNT2, XCL1, YWHAH, YWHAQ, ZBTB40, ZEB2, ZFP41, ZFY, ZFYVE19, ZMIZ1, ZMYM4, ZMYM5, ZNF165, ZNF225, ZNF236, ZNF268, ZNF331, ZNF33A, ZNF358, ZNF532, ZNF711, ZNF75A, ZNF841

Column: ADVS-8-2101458-s006.xlsx-S_Table_8_1_TCGA-Unnamed_177
Caption: Supporting Table 8.1  Click here for additional data file
Genes (660): ABCA1, ABCG1, ABRACL, ACADSB, ACAT1, ACTA1, ACTR1B, ADCY3, ADCY7, ADGRG6, ADH1A, ADORA2A, ADRA1B, AFF3, AFM, AFTPH, AGAP3, AGBL4, AGPS, AKAP10, ALDH3A2, ALDH6A1, ALKBH5, ANGPT1, ANK1, ANKMY2, ANKRD13A, ANP32A, ANXA1, AP2S1, AP3M2, APCDD1, APOA1, APOBEC3F, APOE, APP, AR, ARF3, ARHGEF9, ATAD2B, ATF1, ATIC, ATP1B3, ATP2A3, ATP2B4, AXIN2, B3GNT9, BACH1, BAMBI, BCHE, BCKDHB, BHLHE22, BIRC5, BLM, BLVRB, BMP2, BOLA2, BTN3A2, C11orf58, C1QB, C1orf116, C2CD5, C3orf52, C8B, CACFD1, CACNA2D2, CACNB1, CAD, CALHM6, CALR, CAMK1G, CANX, CAPG, CAPN6, CARD10, CARS1, CASC3, CASK, CAV1, CCNB1, CCND2, CCR1, CD14, CD244, CD72, CDC42BPA, CDC42EP2, CDH5, CDK2AP1, CDK5R1, CDKN2C, CEBPD, CENPL, CEP15, CEP43, CEP55, CEP68, CEP76, CFH, CFL2, CHRNE, CHTF18, CLCN2, CLCNKB, CLDN1, CLDN10, CLOCK, COASY, COCH, COL4A2, COL5A2, COL6A1, COX4I1, COXFA4L3, CRABP2, CRH, CRP, CSGALNACT1, CTNNA2, CTSC, CUTA, CXCL13, CXCR5, CXXC5, CYFIP1, CYP1A2, CYTH2, DBF4, DCP1B, DCTN3, DCXR, DDAH1, DDT, DECR1, DELE1, DENND4C, DENND5A, DGKD, DGUOK, DHCR24, DHRSX, DHX32, DIS3, DLG5, DNA2, DNAAF2, DNAJB8, DNAJC7, DNM2, DOCK5, DOT1L, DPYSL2, DPYSL3, DRD5, DSCAM, DSEL, DTWD1, DUSP29, DUSP6, DUSP9, EFEMP2, EGR2, EHD3, EID1, EIF1B, EIF3G, ELMOD2, ELOC, EN1, ENO2, ENTPD6, ERG28, ERO1B, ETF1, EVI5, EVL, EXOC3L2, EXTL3, EYA4, EZH2, F2R, F2RL1, FAM169A, FAM171A1, FAM20C, FANCI, FARP1, FBLN5, FBXW11, FCHSD1, FEV, FHL1, FHL2, FKBP10, FKBP5, FLNA, FLT1, FMN2, FOXA1, FOXD4, FOXF2, FOXJ1, FTL, FXYD3, FXYD7, FZD7, FZD9, G6PC2, G6PC3, GADD45A, GAL, GALNT5, GAS6, GATA3, GBP1, GCNT2, GDA, GDE1, GDF15, GET1, GLIPR1L2, GLRA1, GMFG, GNAS, GNPTAB, GOLGA2, GOLPH3L, GP1BB, GPR135, GPR150, GPR37, GRAP2, GRIP1, GSN, GSTA4, GTF3C1, GZMA, H3C15, H4C8, HAPLN1, HAVCR2, HBE1, HCK, HCLS1, HDLBP, HFE, HIVEP1, HLA-B, HLA-DRB4, HMGCL, HOXA10, HOXB2, HPS4, HS2ST1, HSD11B1, HSD17B4, HSPG2, HTRA2, IDI1, IFI16, IFITM1, IFNA2, IFNAR2, IFNGR1, IFT81, IGSF8, IL10RB, IL18, IL1A, IL1RAP, IL2RB, IL32, IL33R, ILF3, INA, IRAK3, IRF7, ISG15, ISL1, ISM2, ITGAV, ITM2A, ITM2B, ITPR1, ITPRIP, ITSN1, JAM2, JCAD, KATNA1, KCND3, KCNE3, KCNQ2, KCNS3, KDF1, KIFC3, KLF13, KLF9, KPNA4, LAMA1, LARP1, LDB2, LDHA, LENEP, LGALS9, LIMD1, LIMK2, LIPA, LOXL2, LPCAT4, LPGAT1, LRP11, LSM3, LSM5, LYAR, LYLDT1, MAFF, MALSU1, MAML3, MAP2K1, MAP2K6, MAP4K5, MAPK13, MAPK3, MAPK9, MARCKS, MBD2, MBTD1, MCAM, MCIDAS, MCM10, MDM4, MDP1, ME2, METTL5, MFGE8, MFSD1, MIA, MID1, MINPP1, MLLT3, MMAB, MMD, MMP2, MOK, MPHOSPH9, MPRIP, MPST, MRGPRF, MRPL10, MRPL14, MRPL40, MRPL54, MRPS30, MSLN, MSR1, MT1G, MT1M, MTIF2, MTNR1B, MTUS1, MVP, MX1, MYBL1, MYBPHL, MYH1, MYH10, MYH9, MYLIP, N4BP2L1, NAA50, NANOG, NAT10, NCAPG, NDP, NDST1, NDUFA9, NDUFV2, NEIL1, NEIL2, NEUROD1, NF2, NFE2, NFIL3, NFKBIA, NID1, NIPAL3, NKG7, NKTR, NKX6-2, NNMT, NOP16, NOP58, NOTCH4, NPAS1, NPFFR1, NREP, NUP107, NUP155, NUP85, NUP88, OASL, OGFOD1, OPRK1, OR52L1, OR52M1, OXA1L, PABPC3, PADI1, PAQR3, PCDH9, PCDHB7, PCED1A, PDAP1, PDCD11, PDE2A, PDE4DIP, PDGFRA, PEX11B, PGD, PHLPP2, PIBF1, PIGF, PIK3CB, PIP4K2A, PKD1, PKP1, PLA2G2A, PLA2G6, PLAC8, PLEKHA2, PLEKHA3, PLEKHO1, PLRG1, PNMA1, PNMA3, PNPLA1, POLA1, POLE2, POLR1A, PPA1, PPFIA4, PPHLN1, PPIC, PPP2R2A, PPP3CA, PPP3R2, PRAC1, PRC1, PRICKLE2, PRIM1, PRKAR2A, PRKCA, PRKD2, PROCR, PROSER3, PRSS23, PSMA4, PSMA5, PSMC2, PSMC3IP, PSMD14, PTCD2, PTH2, PTPN5, PTTG1, PWP1, PXMP4, RAB21, RAB38, RACGAP1, RACK1, RAD54L, RAMP3, RANBP2, RANBP9, RAPGEF2, RBKS, RBL1, RBMS1, RDX, RECK, RFC4, RFC5, RGS10, RGS18, RGS7, RHAG, RHEB, RIMKLA, RNASEH2A, RNASEL, RNF13, ROR1, RPL12, RPL15, RPL38, RPL8, RPS10, RPS15A, RPS20, RPS6KA3, RPS6KA5, RRP7A, RRP9, RUNX1, S100A10, S100A11, S100A4, S1PR1, SACK1E, SAMD8, SCAMP1, SCARB1, SCARB2, SDCBP, SEMA6C, SEPHS1, SERPINE2, SERPINH1, SESN3, SHCBP1L, SHKBP1, SHMT2, SIVA1, SKAP2, SLC15A3, SLC25A13, SLC25A22, SLC25A23, SLC25A5, SLC29A1, SLC35A5, SLC35D1, SLC35F6, SLC39A4, SLC43A1, SLC66A2, SLC6A15, SLC6A6, SLC8A2, SLFN12L, SLIRP, SMARCA2, SMIM3, SNAI2, SNAP23, SNN, SNTA1, SNTB1, SNX1, SNX13, SOX12, SPAST, SPNS1, SPON1, SPRED3, SPTAN1, SRSF10, SRSF2, SSTR5, ST13, ST14, STAT3, STRAP, SUMO2, SUSD4, SUSD6, SVEP1, SYK, SYTL2, TACSTD2, TAPBP, TATDN1, TBL2, TCEANC2, TCF25, TDO2, TFDP2, TG, TGFBRAP1, TGM2, THBS1, THBS3, TICRR, TIGAR, TIPARP, TJP3, TK2, TMED2, TMEM106C, TMEM120B, TMEM158, TMEM170B, TMEM64, TMEM8B, TMPO, TMPRSS15, TMPRSS6, TMSB4X, TNF, TNFRSF19, TNFSF12, TNS2, TOB1, TOMM40, TOMM40L, TOMM70, TOR3A, TOX3, TPBG, TPM2, TRAPPC3, TRIM46, TRIM58, TRNAU1AP, TRPM2, TSLIG3A, TSN, TSPAN1, TSPO, TTK, TUBA1A, TUBA4A, TXNRD1, UBA52, UBE2C, UBE2D3, UBE2E3, UBE2H, UBE2K, UBE2L3, UBE4A, UBL4A, UBR5, UQCRB, UQCRC2, USP34, USP7, UTY, UVRAG, VIPR1, VPS50, WDR59, WDR77, WDR83OS, WTAP, XDH, ZC3H15, ZFHX2, ZMYND12, ZNF142, ZNF207, ZNF239, ZNF316, ZNF318, ZNF44, ZNF451, ZNF512, ZNF853, ZNHIT1

Column: ADVS-8-2101458-s006.xlsx-S_Table_8_1_TCGA-Unnamed_178
Caption: Supporting Table 8.1  Click here for additional data file
Genes (654): ABCA1, ABCC3, ACACB, ACOT4, ACSL4, ACTA2, ACTG2, ACY3, ADAM19, ADAMTS12, ADAMTS14, ADAMTS8, ADCY7, ADGRF5, ADM, ADRA1A, AFF1, AFG2B, AGL, AGMAT, AGPS, AGR2, AGRN, AGT, AGTRAP, AIMP1, AKR1D1, AKTIP, ALDH3B1, ALG10, ALOX12, AMBRA1, AMIGO2, AMOTL2, ANAPC15, ANKFY1, ANKRD1, ANKRD44, ANKZF1, AP2M1, APBB2, APEX2, APLP1, APOA1, APOBEC3C, APOBEC3F, APP, ARFGAP2, ARFGAP3, ARHGDIA, ARHGEF37, ARL16, ARLN, ARMC3, ARNT, ASF1A, ASF1B, ATG101, ATP5MG, ATP6V0E1, ATP6V1B2, ATXN1, AVPR1A, AZGP1, B4GALNT1, BASP1, BATF3, BCAR1, BCAT2, BCL6, BCL6B, BCR, BEX1, BHLHE40, BLK, BMERB1, BNC1, BNIP3L, BRS3, BTG1, BTN3A2, C1S, C5AR1, C6orf132, C6orf62, CA7, CACNB2, CACNG2, CALD1, CAMK2D, CAMKK2, CAPZB, CASP4, CCBE1, CCDC30, CCHCR1, CCN1, CCNG1, CCNL1, CCR7, CCT5, CD180, CD1B, CD300LB, CD69, CD93, CDA, CDC14B, CDC20, CDC42EP4, CDC50B, CDCP1, CDH2, CDH3, CDK3, CEP20, CEP295, CHD1, CHEK1, CHI3L1, CHPT1, CHST10, CHST15, CIRBP, CLCN7, CLDN7, CMC1, CMTM8, CNKSR3, CNMD, CNOT9, COBLL1, COIL, COL1A1, COL4A2, COLGALT2, COPS8, COX11, COX16, COX7A2L, CPE, CRACD, CREBBP, CREBZF, CRK, CRYGS, CSF2, CTNNA1, CTSC, CUX1, CXCL2, CXCL5, CXCL6, CXCR3, CXCR5, CYBA, CYP26B1, CYP3A7, DAGLA, DBI, DCAF8, DCN, DCT, DDAH2, DDX60L, DEFB103A, DFFB, DGLUCY, DHH, DIS3, DMC1, DNAAF5, DNAJB4, DNAJB6, DNASE2, DNM2, DNMBP, DPEP1, DSN1, DTX3, DTYMK, DUSP7, E2F1, ECHDC3, EGFR, EGR1, EIF2S2, EIF5AL1, ELOB, ELOVL6, ELP5, ENO3, ENPP1, ENTPD3, EP300, EPB41L2, EPHX2, EPOR, ERF, ESAM, EXO1, F2R, FAM111A, FANCB, FAP, FBP1, FBXO32, FBXW11, FGF23, FGL2, FKBP3, FMNL1, FMNL2, FN1, FN3KRP, FNIP1, FRAS1, FRMD4A, FRMD4B, FRZB, FSCN1, FUT7, FUT8, G3BP1, GABRR1, GADD45B, GALNT7, GAS6, GATAD1, GCAT, GEMIN6, GET4, GFUS, GID8, GLB1L2, GLIPR1, GLP1R, GLRX, GNG12, GOSR2, GPC2, GPD1, GPD2, GPLD1, GPNMB, GPR65, GPR88, GPRC5C, GPT, GRAMD2B, GRIA2, GSE1, GSG1, GSK3B, GSTA1, GSTZ1, GSX2, GTF2B, GTF2I, GTF3C2, GYG2, H3C14, H4C5, HAUS6, HCRT, HEATR1, HEMK2, HES1, HEXB, HIF1A, HLA-A, HLF, HMGB3, HMGCR, HMGCS2, HMGN3, HMOX1, HNRNPC, HNRNPD, HOMER3, HOOK3, HOXA6, HPSE2, HSD17B6, HSD17B7, HSH2D, HSPA4, HTR3A, HTR6, HTRA1, IDI1, IDS, IER5L, IFNA21, IFNB1, IFNG, IGFLR1, IGLL1, IL13RA1, IL1R2, IL2RG, IMP3, ING4, INO80E, IRF8, IRF9, ITGA2B, ITK, ITPKA, JAG2, JUN, KAT6B, KAZN, KBTBD2, KCNA4, KCNG1, KCNK1, KCNQ3, KCNS3, KDM3B, KIF11, KIF22, KIFAP3, KIFBP, KLF7, KRT38, KSR1, LAMA5, LAMC1, LAMC2, LAMC3, LAMTOR4, LASP1, LBR, LBX2, LCOR, LGALS1, LILRB2, LPAR1, LPAR6, LPCAT2, LPCAT4, LRRFIP1, LRRFIP2, LUM, LY6G6C, LYVE1, MACROH2A1, MAFF, MAGED2, MAMDC2, MAOA, MAP2K2, MAP3K4, MAT2A, MBNL1, MCEMP1, MCM2, MED11, MED15, MED28, MEST, MET, MGP, MID1, MKLN1, MLF2, MME, MMP15, MNS1, MOK, MPPED2, MRPL4, MTCH2, MTF2, MTREX, NABP1, NAGLU, NAP1L1, NCBP1, NCOR1, NDUFS1, NDUFS2, NET1, NEURL1, NEXN, NF2, NMB, NMNAT2, NOL11, NOS1AP, NPR3, NR1I2, NR4A1, NRG1, NRP2, NUDT1, NUSAP1, OAS1, OGFOD2, OLFML2A, ONECUT1, OR2A5, OR52B6, OSTC, OTUD1, OXCT1, PASK, PCDHGA6, PCM1, PDE1C, PDE2A, PDE4DIP, PDILT, PGLS, PGM3, PIGX, PIK3CD, PIP5K1A, PKD1L2, PKDCC, PKN2, PLA2G10, PLA2G2F, PLAGL1, PLAUR, PLEKHH1, PLOD1, PLTP, PMPCA, PNMA2, PNMT, PNRC1, POFUT4, POLD2, POLE2, POLQ, POLR1D, POLR2G, POU3F3, POU5F1, PPARG, PPIF, PPP3CB, PPRC1, PRDX6, PRMT5, PRMT6, PRMT9, PROKR2, PROS1, PRPS1, PRPSAP1, PRRC2C, PSMA5, PSMC2, PSMC5, PSPH, PTEN, PTGER1, PTGS1, PTPN9, PTTG1, PWWP2B, PYROXD2, QSOX1, RAB26, RAB27B, RAB5B, RABGGTB, RAD51D, RAP1GDS1, RARS1, RASSF5, RBM12B, RBM5, RCAN1, RET, RFC4, RFX7, RGS10, RGS18, RGS3, RGS4, RIC8B, RIMOC1, RNASEH2A, RNASET2, RND3, RNPC3, ROBO1, RPL14, RPL17, RPL31, RPL37A, RPL39, RPL5, RPS17, RPS6KB2, RRAGA, RRAGD, RRM2, RSAD2, RSRC2, S100A1, S100A13, S100A2, S100A4, S1PR1, SAPCD2, SAT1, SCAF8, SCCPDH, SCD, SCN9A, SCNN1A, SDC1, SDHA, SDR42E1, SEC22B, SEMA3F, SEMA6D, SERPINA12, SERPINB4, SERPINE2, SFRP1, SGMS2, SHBG, SHC1, SIDT1, SIGMAR1, SKIC2, SKIC3, SLAMF8, SLC25A10, SLC25A13, SLC25A15, SLC26A7, SLC27A6, SLC35A3, SLC35D3, SLC43A3, SLC6A1, SLC7A1, SLC7A7, SLC8A1, SLITRK1, SMARCC2, SMPDL3A, SNAI2, SNX5, SOCS2, SPAG6, SPMIP6, SPTSSA, SRF, SRP14, SRPK3, SRRM2, SS18, SSPN, SSR2, ST3GAL6, ST6GALNAC2, STAT3, STBD1, STEAP3, STIL, STK38, STRADA, STRN4, STYK1, SULT2A1, SUPT6H, SZRD1, TAGAP, TAP1, TBC1D1, TBC1D30, TBR1, TBXA2R, TCF7, TENM4, TERF2IP, TFAM, TFF1, TFF2, TFPI, TGDS, TGS1, THBS4, TIMP3, TIPIN, TJP1, TLN2, TLR6, TLX3, TM9SF3, TMCC3, TMEM161A, TMEM230, TMEM245, TMEM45A, TMEM87A, TNFAIP3, TNFRSF12A, TNIK, TOM1, TOX, TP53, TPP2, TPRA1, TPSAB1, TPX2, TRAK2, TRIM13, TRIM34, TRIM36, TRIM44, TSG101, TST, TTC9C, TUBB, UBE2I, UBE2N, UCP1, UMPS, USP36, USP4, VAMP1, VEGFB, VIPR2, VSIG10L, WLS, XAF1, XPO4, XRCC6, YIPF2, ZBTB18, ZBTB41, ZDHHC17, ZDHHC3, ZHX1, ZNF184, ZNF292, ZNF354A, ZNF416, ZNF43, ZNF470, ZNF486, ZNF516, ZNF74, ZP3, ZW10

Column: ADVS-8-2101458-s006.xlsx-S_Table_8_1_TCGA-Unnamed_179
Caption: Supporting Table 8.1  Click here for additional data file
Genes (645): A2M, ABCA12, ABCC4, ABCC8, ABCD2, ABCG4, ABI3BP, ABLIM1, ACBD3, ACE2, ACSL1, ACSL3, ACSM5, ADAMTS18, ADAMTS6, ADAR, ADCY4, ADGRG6, ADK, AKAP12, AKR1C1, ALCAM, ALG2, ALKBH3, AMT, AMY2A, ANKRD12, ANKRD23, ANXA4, ANXA6, APOB, APOM, APP, AQP3, ARF3, ARID4A, ARL6IP5, ARMCX6, ARPC1B, ARPC4, ART3, ASF1B, ASPM, ASRGL1, ASS1, ATF3, ATP13A3, ATP1B1, ATP5MJ, ATP6V0E1, ATP6V1C1, ATR, ATXN2, B3GALNT2, BAALC, BASP1, BBOF1, BBOX1, BCCIP, BCL2L11, BHMT, BIRC7, BLOC1S5, BMP2, BRD3, BSN, BTBD1, BTG1, BTG2, BUB3, CA12, CA13, CACNB3, CADM1, CALD1, CALM1, CAMKV, CASP1, CAV2, CBLN1, CBLN3, CCL18, CCNA2, CCT2, CD19, CD1D, CD207, CD69, CDC25A, CDC42EP2, CDC50B, CDC6, CDH11, CDK1, CDKN2B, CDO1, CELSR2, CENPA, CENPK, CENPT, CEP55, CHGB, CHTF18, CIDEA, CITED1, CKS2, CLEC4G, CLK1, CLN6, CLSTN1, CNR1, CNTN1, COL3A1, COXFA4, CPNE9, CPSF1, CRACD, CREB1, CRIM1, CSF1R, CST3, CTPS1, CUL5, CXCL10, CXCL13, CXCL2, CYLD, CYP2E1, DAB2, DAXX, DCTN2, DDB2, DDR1, DHFR, DHRS2, DHX36, DIDO1, DIS3, DKK1, DLX3, DNAAF2, DNAJC7, DNAJC9, DNM3, DOCK9, DOK3, DPH2, DPH6, DPM2, DPYD, DSC2, DSE, DTL, DYDC2, DYRK2, E2F6, EBAG9, EBF3, ECH1, EDEM3, EFEMP2, EGR1, EHBP1L1, EIF3A, EIF4H, ELL, ELOA, EML4, EMP1, ENOX2, ENSA, EPB41L4B, EPHA2, EREG, ERF, ETFA, ETV5, EXOC3, F2R, FAM171A1, FBXO9, FCHO1, FECH, FEM1C, FGD3, FGFR2, FKBP2, FKBP8, FMNL1, FMO2, FOLH1, FOLR1, FRZB, FUCA1, FUS, FYN, GAB2, GABRQ, GADD45G, GALK2, GALNT10, GART, GAS2L1, GBP1, GDPD3, GEMIN2, GFI1B, GINM1, GINS1, GLO1, GLP2R, GLS2, GNA14, GNG2, GNPAT, GNS, GPA33, GPM6B, GPR152, GPR65, GPR68, GRPR, GRTP1, GSN, GSTCD, GSTM5, H2AZ1, H2BC17, H3C10, HBEGF, HCLS1, HCRTR1, HDAC5, HECTD2, HELZ, HEXB, HEYL, HGF, HIC2, HIF1A, HIF3A, HIGD2A, HLA-B, HMGCS1, HNF1B, HNRNPA3, HNRNPUL1, HOXA2, HOXC11, HOXD8, HPRT1, HRAS, HSF4, HSPA1A, HTRA1, IFI30, IFIH1, IFNA4, IFNA5, IFRD1, IFT140, IKBKE, IL12A, IL15, IL18, IL21R, IL32, IL7R, INSIG1, INSM1, IPO7, IRX2, ITIH4, ITM2A, JAG1, KALRN, KCNK2, KCNS1, KDM6A, KIF11, KIF23, KIF2C, KIF9, KLHDC2, KLHL15, KMT2C, KRT10, KRT17, KRT80, LAMB3, LAMP3, LBH, LDHB, LDHD, LDLR, LGALS2, LGALS3BP, LGALS8, LIF, LIG4, LIMK1, LIN52, LMNB1, LMNB2, LONRF2, LOXL1, LPAR3, LPL, LRBA, LRP1, LRP8, LRRC14, LRRC32, LRRFIP1, LSM3, LSR, LTBP4, LUC7L3, LY6H, LY96, MAD2L1, MAGEA12, MANSC1, MAP1LC3A, MAP2K3, MAPK13, MAPK6, MAPRE1, MARCKS, MASTL, MATN1, MBOAT2, MCOLN3, MEAF6, MECP2, MED13, MEF2A, MEST, METTL1, MFAP4, MFAP5, MFN2, MIF, MLKL, MLX, MOB1A, MOGS, MPPED2, MRPL33, MRPL36, MSH2, MSMO1, MSRA, MTERF1, MTHFD2, MVK, MYBBP1A, MYC, MYH10, MYH13, MYO10, MYO9B, NAGPA, NAMPT, NBN, NCOR2, NDN, NDUFA9, NDUFB4, NDUFB5, NDUFB7, NDUFS3, NDUFS4, NEMF, NIBAN1, NIPBL, NKAIN2, NKAPD1, NMBR, NMRK1, NMT1, NNMT, NNT, NOS3, NOTCH3, NPAS1, NPC1, NPIPB15, NPM3, NPR3, NR3C1, NRP1, NTS, NUDT14, NUF2, NUP155, NXF1, NXF3, OASL, OPA1, OR10A2, OR8K5, ORAI1, ORC6, ORMDL3, OSBPL10, OSMR, P2RY12, P4HA1, PABPC1, PAICS, PAK1, PAK2, PAK3, PAM, PAMR1, PAQR7, PARVA, PCDHB11, PCF11, PCNT, PDGFRA, PDPN, PER3, PHLDA1, PIGQ, PIGX, PIH1D1, PIK3CD, PIK3R1, PIM1, PKDCC, PLA2G10, PLAGL1, PLBD1, PLCG2, PLEKHS1, PLIN2, PNISR, POLA1, POLI, POLN, POP7, POR, POT1, PPFIA1, PPFIBP1, PPP1R7, PRCP, PRDM1, PRDM13, PRDX1, PRKCH, PROM2, PRPF39, PSMA6, PSMB8, PSMD1, PSMD4, PSORS1C2, PTGER2, PTHLH, PTP4A3, PTPRZ1, PTX3, PUS7, PVR, PXDN, QKI, RAB3IL1, RAB5C, RAD52, RAPGEF3, RASL11B, RBBP4, RBL1, RBM38, RBM39, RBP1, REEP1, RENBP, RERG, RETN, RGCC, RGS4, RHOBTB3, RICTOR, RIOK3, RIT1, RNASE6, RND3, RNF220, RNPEPL1, ROBO2, ROBO4, ROCK2, RPE, RPL14, RPL18, RPL34, RPL41, RPS11, RPS12, RPS27A, RPS6, RPS6KA3, RRM2, RUNX3, S100A2, S100P, S1PR3, SAMD4A, SCARF1, SCG5, SCN5A, SDC2, SDCCAG8, SDF2L1, SEH1L, SELENOM, SEMA3B, SEMA4C, SEMA5A, SEMA6B, SEMA7A, SEMG1, SERF1A, SERF1B, SERPINA5, SERPINE2, SEZ6L2, SGPL1, SH3BGRL3, SIGMAR1, SIK3, SIX3, SLBP, SLC16A9, SLC17A9, SLC1A1, SLC26A9, SLC35F2, SLC44A2, SLC6A13, SLC6A19, SLC7A6, SLC8A3, SLFN12, SMIM15, SMN1, SNAPC3, SNF8, SNN, SOD3, SOS1, SP100, SPATA24, SPATA9, SPOPL, SPRY1, SPRYD7, SRSF6, SSBP2, STAM, STAU1, STEAP4, STMN2, STOM, SUMF1, SUPT16H, SVIL, TACC1, TACO1, TAX1BP3, TBK1, TCEAL2, TEK, TEX2, TF, TFAP2C, TFAP2E, THAP11, THSD4, TIE1, TIPE1, TM7SF2, TMEM126A, TMEM126B, TMEM128, TMEM209, TMEM267, TMEM37, TMEM45B, TMEM79, TMEM9B, TMUB2, TNFAIP3, TNFRSF4, TNRC6B, TOR1AIP2, TPR, TPST2, TRIB1, TRIB2, TRMT1L, TSPAN2, TTC39A, TTI1, TTYH1, UBALD2, UBE2M, UBE2V2, UCK1, USP1, USP3, USP42, VAMP5, VCP, VGLL2, VPS45, VTA1, VWF, WDHD1, WDR26, WDR45, WDR54, WDR75, WNT3, XCL2, YPEL3, YWHAE, YWHAH, YY1, ZC3HC1, ZFAND1, ZFAND5, ZMYND10, ZNF148, ZNF195, ZNF385A, ZNF446, ZNF740, ZNF805, ZNF91, ZNRF3

Column: ADVS-8-2101458-s006.xlsx-S_Table_8_1_TCGA-Unnamed_180
Caption: Supporting Table 8.1  Click here for additional data file
Genes (635): AATF, ABCA1, ABCB5, ABI3BP, ACOT7, ACTR3, ADCY7, ADGRE1, AFM, AGTPBP1, AGTR1, AHSG, AIMP2, AKR1C2, AKR1C3, AKT3, ALDH4A1, ALOX12, ALOX5AP, ANGPTL6, ANKRD26, ANO1, ANP32A, AP5Z1, APOC1, APOOL, ARHGAP11A, ARHGAP35, ARHGAP36, ARHGEF25, ARHGEF4, ARID3A, ARID5B, ARIH2, ART3, ASB2, ATF3, ATP1A2, ATP6V1B2, ATP6V1D, ATP6V1G3, ATP8A1, AURKB, B4GALT4, B9D2, BAG3, BAMBI, BARD1, BET1, BGN, BIRC2, BMERB1, BMI1, BRCA1, BRS3, BTG1, BUB1, CACNB4, CAMK2A, CBS, CCDC3, CCNF, CCNG2, CCSER2, CD14, CD1B, CD38, CD59, CDAN1, CDC20, CDC50B, CDCA8, CDH18, CDH6, CDK1, CDK2AP1, CDK5, CDX2, CDYL, CEBPB, CENPC, CENPU, CEP120, CES5A, CFAP95, CFD, CKS2, CLDN4, CLMN, CNOT6, COL17A1, COL1A2, COL6A1, COMMD4, COMP, COPS2, COQ3, COQ8B, CP, CPB2, CPT1C, CRABP1, CRHR1, CRIP1, CRK, CRMP1, CST7, CTBP1, CTDSP2, CXCL1, CXCL8, CYB561, CYP1B1, CYP2U1, CYP3A4, DAAM1, DAB2, DAD1, DCAF10, DCAF12L2, DCAF13, DCAF7, DDX21, DDX39A, DDX49, DDX52, DDX60, DEFB126, DEXI, DGAT2, DGKH, DHCR24, DHRS1, DIDO1, DLC1, DLGAP5, DMD, DNAJB9, DNM1, DNPEP, DOK2, DPH5, DPP4, DPT, DPYSL3, DUS1L, DUSP1, DUSP5, DUSP6, E2F3, EBF1, EDN1, EFHD1, EHD3, EID1, EIF2S2, EIF3A, EIF4E2, ELAVL2, ELMO1, ENAH, ENO2, ENPP1, EOLA2, EPHA2, EPHA3, ERCC6L, ESPL1, EWSR1, EXOSC2, EXOSC5, EXOSC8, EXPH5, EZR, F2RL3, F3, FAM89A, FARSA, FAT1, FBXL3, FEM1B, FGF2, FGFR1OP2, FLOT1, FLRT2, FOSL2, FOXO3, FSTL3, FUCA1, G6PD, GABBR1, GABPA, GABPB2, GADD45A, GADD45G, GALNT2, GALNT6, GAP43, GAS1, GAS7, GBP7, GCNT2, GEMIN6, GFI1, GJD2, GLDC, GLRX, GM2A, GMCL1, GNB4, GNGT2, GOPC, GPR107, GPR146, GRK5, GSN, GSTT1, GTSE1, GUCY1A1, GYS2, H1-10, H2BC21, HACD1, HACL1, HADH, HAS2, HAVCR2, HAX1, HCRTR2, HDDC2, HERPUD1, HGF, HIVEP3, HLA-B, HLA-C, HLA-DPA1, HLTF, HMGA1, HMGCS2, HNRNPAB, HNRNPL, HNRNPU, HPCA, HSCB, HSPA2, HSPA5, HSPBAP1, HSPG2, HTR1A, HTRA1, ID3, ID4, IDE, IFI44, IFNA4, IFNA5, IFNB1, IGF2BP1, ILF3, IMP4, IRAK2, IRGQ, IRS1, ISCA1, ITGAM, ITGB1, JAK1, JDP2, JUNB, JUP, KAT8, KCNG1, KCNS2, KDELR3, KDM4B, KEAP1, KIF11, KIF14, KIF1B, KIF4A, KIFAP3, KLC2, KLF5, KLHDC10, KLHL6, KLRB1, KMT5A, KNSTRN, KRT19, KRT2, KRT5, KRTAP19-2, L3HYPDH, LACTB, LDB2, LDLRAD4, LEAP2, LGALS9, LGMN, LGR4, LILRA2, LMNA, LPIN2, LPP, LRRC75B, LSM7, LTB, LYSMD1, MAFB, MAGEA11, MAGEF1, MAK16, MAN1A2, MAP2, MAP2K6, MAP3K1, MAP4K3, MAP4K4, MAP4K5, MAPK12, MAPK14, MAPK8IP3, MARCKSL1, MBIP, MBP, MCCC2, MCM7, MCUR1, MEIS2, METRNL, MFSD6, MGME1, MGP, MICB, MIS18A, MKX, MLLT10, MMP14, MMRN2, MNS1, MOV10, MPHOSPH9, MRPL12, MRPL57, MT2A, MTDH, MUC1, MUC15, MXRA7, MYBL2, MYEOV, MYL12A, MYL9, MYO1C, MYO1D, MYO5B, MYO6, MYOCD, MYOZ1, N4BP2L2, N4BP3, NAALAD2, NACAD, NAMPT, NAT1, NCALD, NCOR2, NDFIP2, NDRG4, NDUFB6, NELL1, NET1, NF1, NKAIN3, NLRP1, NOP16, NOPCHAP1, NPAT, NPC2, NPHS2, NPNT, NPY, NRIP1, NSFL1C, NTN1, NTS, NUAK1, NUDT7, NUP153, OAS2, OAS3, OR51G1, OR6B3, OR6C2, OTUD5, P4HA2, PAM, PAQR5, PBRM1, PCBP1, PCDHB14, PCGF2, PCLO, PCOLCE, PCYOX1, PDE4D, PDIA3, PDLIM4, PDLIM7, PDRG1, PDZK1, PET117, PEX6, PHF1, PHF2, PICK1, PIK3R2, PKDCC, PKIB, PKP3, PKP4, PLAC8, PLCG2, PLD6, PLEKHA5, PLEKHB1, PLSCR1, PNISR, PNMA2, PNPLA8, POC1A, PPARGC1B, PPCDC, PPP1R12B, PPP1R14A, PPP1R14C, PPP2R5A, PPP2R5C, PPP2R5E, PRDM4, PRDX1, PRIM2, PSD3, PSMA6, PSMA7, PSMD14, PTH2R, PTK6, PTPN11, PTPN22, PTPRC, PTPRF, PXDNL, QPRT, QRFPR, RAB27B, RACK1, RAN, RAP1A, RARA, RARRES1, RASGRP1, RASGRP3, RASSF5, RBBP6, RBL1, RDH16, RFC1, RFC5, RGS19, RGS20, RGS4, RIOX2, RMI2, RNF11, RO60, ROCK1, RPL14, RPL18A, RPL36, RPL36A, RPL7A, RPP40, RPS5, RPS6KA5, RRAD, RRAGD, RRP15, RWDD1, S100A14, S100A4, SAP30BP, SATB2, SCN9A, SCP2, SECISBP2L, SELENOP, SEMA3D, SEMA4A, SERPINB1, SERPINB5, SETD4, SETMAR, SF3B6, SFTA2, SH3RF3, SHMT2, SIT1, SIX2, SKIC3, SKP1, SLC10A1, SLC11A1, SLC16A1, SLC19A2, SLC1A5, SLC22A23, SLC25A10, SLC25A15, SLC25A37, SLC29A3, SLC2A1, SLC39A14, SLC9A1, SLFN11, SMAD2, SMAD5, SMARCAD1, SMCR8, SMG1, SNCA, SNRNP70, SOAT1, SOCS6, SOD2, SON, SORL1, SOS1, SOX6, SPINT1, SPRED1, SPRYD7, SPTA1, SQSTM1, SRC, SRGN, SRSF4, SRSF6, ST3GAL1, STAM, STAR, STAT1, STC2, STK17A, STK24, STK26, STXBP3, SUB1, SUV39H2, SVIL, TAC1, TAF12, TBXA2R, TCOF1, TCTA, TDRD1, TERF2, TET3, TFAP2D, TFDP2, TGFB1, THBS1, TIMM13, TIMM17B, TIMM44, TINAG, TJP1, TJP2, TM2D2, TMEM147, TMEM158, TMEM64, TNFAIP6, TNFRSF10B, TNFRSF10D, TNFRSF19, TOLLIP, TOP2A, TOPBP1, TOPORS, TPR, TRIB1, TRIM23, TRIM25, TRIM45, TRPM3, TSC22D2, TSC22D3, TTLL7, TUBA1A, TWF1, TXNRD3, TYK2, TYROBP, U2AF2, UBA1, UBE2K, UBE3A, UBR1, UBXN1, UFM1, UNC13B, UNC93B1, UQCR10, USP14, USP4, USP44, UTP4, VCAM1, VWF, WDR7, WDR77, WDSUB1, WFDC6, WHAMM, WTIP, ZC3H12A, ZMAT4, ZMYM2, ZMYND8, ZNF142, ZNF334, ZNF577, ZNF587, ZWINT
